Paper: PMC9937802
Gene lists read by software from the paper's tables and supplementary files (Rummagene). Names were converted to human gene symbols, whatever the organism studied; row order is not kept.

Column: mmc1.docx-1-New_name
Caption: Multimedia component 1
Genes (33): RPL23A, RPL8, RPL10, RPL12, RPL7, RPS2, RPS15A, RPS15, RPS23, RPS13, RPL26, RPL13A, RPL35, RPL27A, RPL23, RPL11, RPS16, RPL9, RPS5, RPL17, RPS3, RPS9, RPSA, RPL3, RPL4, RPS11, RPL5, RPS14, RPS29, RPS18, RPS20, RPLP0, RPL10A

Column: mmc1.docx-2-New_name
Caption: Multimedia component 1
Genes (73): RPL27A, RPS9, RPL35A, RPL38, RPS24, RPL18A, RPL36, RPS10, RPL15, RPL23, RPS3A, RPL10A, RPS4X, RPL21, RPL34, RPL11, RPS11, RPS26, RPL31, RPS16, RPL9, RPS23, RPS12, RPL4, RPS27, RPS13, RPL37, RPL18, RPL14, RPL6, RPL3, RPS17, RPL28, RPS21, RPS25, RPS19, RPL10, RPL35, RPL7, RPL22, RPL13, RPL36A, RPS15A, RPS14, RPS15, RPS18, RPL12, RPL39, RPL8, RPL7A, RPS7, RPL24, RPL32, RPS29, RPS28, RPS6, RPS3, RPL5, RPL13A, RPL29, RPS5, RPL19, FAU, RPS8, RPS2, RPL26, RPL30, RPL37A, RPL27, RPL17, RPL23A, RPS20, RPS27A
